Paper: PMC5021589
Source: Rummagene, which extracts columns of genes from supplementary tables. Genes are given as human symbols even where the study used another organism, and not in the table's order.

Column: v1.xml-Table_3-Genes
Genes (13): RAI1, ARSL, COL4A5, PTEN, STS, TSC2, GPR143, SHOX, PMP22, ANOS1, COL4A6, BMPR1A, PKD1
